Paper: PMC9150360
Source: Rummagene, which extracts columns of genes from supplementary tables. Genes are given as human symbols even where the study used another organism, and not in the table's order.

Column: 12883_2022_2706_MOESM2_ESM.docx-0-AAAS
Caption: Both affected individuals manifested spastic-ataxia, we first detected spinocerebellar ataxia genes(SCA1, **2**)  Additional file 2: Table S2. List of Genetic Analysis
Genes (65): RIC3, MTRFR, MKS1, GPT2, SLC25A15, COX20, PDGFB, VARS2, EIF2B2, CEP41, PRKN, ALDH5A1, BCKDHB, NUBPL, THAP1, ARG1, ATP1A3, KCTD7, TCTN2, ETHE1, VRK1, TMEM67, RTN2, SCTR, CYP7B1, DNAJC6, MVK, PANK2, WFS1, SYNE1, ADCY5, L2HGDH, CLN6, ATXN1, DRD2, AP4E1, MAPT, DDHD1, GJD2, POLG, ALG8, TRPM7, CTC1, GBE1, PEX6, TUBB4A, NOP56, HTRA2, FUS, SPAST, PLD3, CASK, INPP5F, MSTO1, ST8SIA2, SLC9A6, FBXW7, HEXB, RAB3GAP1, PSEN2, NDUFS7, ATAD3A, ENTPD1, ZNF592, SLC16A2

Column: 12883_2022_2706_MOESM2_ESM.docx-0-AARS2
Caption: Both affected individuals manifested spastic-ataxia, we first detected spinocerebellar ataxia genes(SCA1, **2**)  Additional file 2: Table S2. List of Genetic Analysis
Genes (63): ARL13B, PEX7, SLC25A46, ALG1, NDUFS8, IBA57, LINGO1, TCTN3, FUZ, WWOX, ADGRG1, SYNJ1, SLC17A5, GLB1, SDHA, POLR1C, EPM2A, STK39, CTDP1, NUCKS1, CHCHD10, VCP, PLEKHG4, ALG9, ITPR1, SPG11, RAB3GAP2, NOS3, TOR1A, TWNK, GRID2, DDHD2, RTN4IP1, MTFMT, MLC1, HIBCH, CAV1, DAGLA, NAGS, ATCAY, CP, CLP1, TIMM8A, PDGFRB, PARK7, TSEN2, KIF1A, EIF2B3, DNM2, VWA3B, GCDH, ATP2B3, AP4M1, BCKDK, C19orf12, PRKRA, ATXN10, DRD3, RNASEH2B, SNCA, PTRH2, EXOSC3, FGF14

Column: 12883_2022_2706_MOESM2_ESM.docx-0-ABCB7
Caption: Both affected individuals manifested spastic-ataxia, we first detected spinocerebellar ataxia genes(SCA1, **2**)  Additional file 2: Table S2. List of Genetic Analysis
Genes (64): CPLANE1, RUBCN, IDS, PGAP1, ADH1C, C9orf72, NARS2, SNCAIP, STT3A, RNF168, MMACHC, WASF3, COASY, TDP1, TSEN34, HLCS, LMNB1, RARS2, PRNP, FLRT1, PDHX, SYT14, TMEM138, EXOSC8, XK, FXN, ATP2B4, MTHFR, ALS2, NEU1, SLC19A3, AP4S1, DARS1, ATXN2, MARS2, EIF2B4, PLP1, DDOST, SLC2A1, KCNA1, GCH1, UBE3A, DNMT1, SPG21, ATG5, GLRX5, KIF1C, ARL6IP1, VLDLR, GRM1, OFD1, CTSA, DRD5, CBS, TOR1B, BCS1L, SEPSECS, ALG11, POLR3A, CHCHD2, ERCC4, PTRHD1, PAX6, NOTCH3

Column: 12883_2022_2706_MOESM2_ESM.docx-0-ABCD1
Caption: Both affected individuals manifested spastic-ataxia, we first detected spinocerebellar ataxia genes(SCA1, **2**)  Additional file 2: Table S2. List of Genetic Analysis
Genes (64): NPC1, SNCB, PC, SACS, AP5Z1, SERAC1, CA8, DARS2, ALG12, ATL1, SPG7, ARSA, EIF2B5, GCLC, RNF170, TMEM216, TSEN54, CC2D2A, OPA1, NDUFA10, CTSF, REEP1, MTPAP, WASHC5, TPP1, SLC1A2, CHMP1A, PMM2, ATP6AP2, ERCC6, GLUD2, CPS1, GRN, COL18A1, POLR3B, LRPPRC, XRCC4, ATXN3, FA2H, MMADHC, MC1R, UCHL1, DDRGK1, PDX1, PTS, DSTYK, STT3B, AFG3L2, KIF5A, IDUA, PGM1, BEAN1, AMACR, GAD1, DOLK, NFU1, HMOX1, VPS13A, KCNA2, SLC30A10, TECPR2, PRPS1, TAF1, FLVCR1

Column: 12883_2022_2706_MOESM2_ESM.docx-0-ABHD12
Caption: Both affected individuals manifested spastic-ataxia, we first detected spinocerebellar ataxia genes(SCA1, **2**)  Additional file 2: Table S2. List of Genetic Analysis
Genes (63): LRRK2, PDYN, SPR, ERCC8, GFAP, ARSI, DKC1, QDPR, ATM, EIF4G1, ZFR, HS1BP3, COQ2, GALC, RNF216, TARDBP, NDUFAF2, AHI1, CPT1C, MTR, KCNC3, IFIH1, MPDU1, VPS13C, SLC33A1, TENM4, TTBK2, ATXN7, MCCC1, FMR1, ALG13, TRAPPC11, PPP2R2B, PMPCA, GM2A, CHMP2B, OPA3, DYNC1H1, CUL4B, NPC2, FARS2, CCDC62, REEP2, APOB, NGLY1, PHYH, BICD2, SETX, STUB1, DPAGT1, ATP7A, WDR45, USP46, TMEM230, CACNA1A, PCCA, AMPD2, HAPLN4, PRRT2, SARS2, DBT, KIF7, SLC1A3

Column: 12883_2022_2706_MOESM2_ESM.docx-0-ACACA
Caption: Both affected individuals manifested spastic-ataxia, we first detected spinocerebellar ataxia genes(SCA1, **2**)  Additional file 2: Table S2. List of Genetic Analysis
Genes (64): SCARB2, DLD, MTRR, TFG, SGCE, MECP2, CIZ1, TBC1D20, PRX, AUH, ROGDI, GIGYF2, TTC19, ATP7B, VPS35, IFRD1, CWF19L1, OPHN1, NHLRC1, PCCB, MPI, TMEM231, HSD17B4, CACNB4, FAT2, PNP, ANO10, PRF1, STX1B, HEPACAM, NPHP1, SNX14, DPM1, ZFYVE26, BSCL2, GAN, ELOVL4, ATN1, SPTBN2, LYST, RELN, FOLR1, COQ8A, AIFM1, WDR48, SLC20A2, USP8, RAB18, CSF1R, NDUFAF6, SLC52A2, TRMT5, PIK3R5, GNAL, KCND3, DCAF17, ECM1, KLC2, CCDC88C, APOE, ALG2, ERLIN1, PEX10, ARX

Column: 12883_2022_2706_MOESM2_ESM.docx-0-ACO2
Caption: Both affected individuals manifested spastic-ataxia, we first detected spinocerebellar ataxia genes(SCA1, **2**)  Additional file 2: Table S2. List of Genetic Analysis
Genes (64): TGM6, RETREG1, SORT1, SCN1A, NIPA1, CCT5, HSPD1, PNPLA6, COX10, PRICKLE1, DNAJC13, B4GALNT1, MAG, VPS37A, SQSTM1, ATP8A2, KLC4, OTC, GJA1, ELOVL5, CAMTA1, BST1, NR4A2, CYP27A1, TTPA, TBP, APP, ALG3, RPGRIP1L, GOSR2, ERLIN2, TRNT1, SIL1, SLC6A19, ALDH18A1, PSAP, DPM2, KCNJ10, SUOX, FOXRED1, PCLO, CLCN2, FBXO47, UVSSA, RAB29, EEF2, HEPH, ASL, TMEM237, MTTP, PINK1, IL1B, NDUFS3, ANO3, WDR73, MFSD8, GBA1, CSPP1, ATP13A2, DCTN1, PEX16, SLC25A1, MPV17, ZFYVE27

Column: 12883_2022_2706_MOESM2_ESM.docx-0-ADAR
Caption: Both affected individuals manifested spastic-ataxia, we first detected spinocerebellar ataxia genes(SCA1, **2**)  Additional file 2: Table S2. List of Genetic Analysis
Genes (63): HTRA1, ATP1A2, TRPC3, KCNS2, ASS1, FBXO7, COX15, MMUT, PODXL, ZNF423, SRD5A3, WDR81, NKX2-1, VAMP1, BTD, TH, RAB39B, CSTB, NDUFS4, SLC6A3, AP4B1, RRM2B, PEX2, INPP5E, CEP290, MAN2B1, SCN8A, TMEM240, SIPA1L2, ELOVL7, NT5C2, ALDH3A2, DPM3, BCKDHA, DDC, ETFDH, EIF2B1, MRE11, PACRG, SURF1, VPS53, ALG6, CAPN1, FTL, PSEN1, DNAJC19, PRKCG, TUBB2A, GBA2, L1CAM, GPNMB, HEXA, ATRX, RFT1, GJC2, CYP2U1, SLC25A13, APTX, PDE6D, TCTN1, CLN5, SPART, PLA2G6
